Paper: PMC6683795
Source: Rummagene, which extracts columns of genes from supplementary tables. Genes are given as human symbols even where the study used another organism, and not in the table's order.

Column: SCI2019-7148032.nxml--Gene
Caption: for the genes Atoh7, Islet1, Brn3b, TUBB3, NEFL, MAP2, PAX6, CHX10, CRX, and β-actin (**Table 1**)  PrimersActinAtoh7Islet1Brn3bTUBB3NEFLMAP2PAX6CHX10CRX
Genes (6): CRX, MAP2, NEFL, PAX6, TUBB3, VSX2
